Paper: PMC13500575
Gene lists read by software from the paper's tables and supplementary files (Rummagene). Names were converted to human gene symbols, whatever the organism studied; row order is not kept.

Column: Table1.xlsx-Sheet_1-FTCD
Genes (21): HDC, ALDH9A1, UROC1, CARNS1, ASPA, CARNMT1, ALDH3A2, CNDP1, ALDH3B1, MAOB, ALDH2, CNDP2, HAL, ALDH3B2, ALDH7A1, ALDH3A1, AMDHD1, HNMT, AOC1, ALDH1B1, MAOA
